Gene lists read by software from the paper's tables and supplementary files (Rummagene). Names were converted to human gene symbols, whatever the organism studied; row order is not kept.

Genes (8): MSLN GPC3 CSPG4 DLL3 BSG KDR GPA33 ERBB2
Column: v1.xml-Table_3-Target

Paper: PMC13657824
